Gene lists read by software from the paper's tables and supplementary files (Rummagene). Names were converted to human gene symbols, whatever the organism studied; row order is not kept.

Genes (16): ACTB, BASP1, CAP1, CNP, GNAO1, NCAM1, NSF, RAB3A, RTN3, RTN4, STX1A, STX1B, SYN2, SYT1, VAMP1, VAMP2
Column: v1.xml-Table_2-Gene_symbol

Paper: PMC4580341
